Paper: PMC4573779
Gene lists read by software from the paper's tables and supplementary files (Rummagene). Names were converted to human gene symbols, whatever the organism studied; row order is not kept.

Column: v1.xml-Table_2-Unnamed_1
Genes (15): ALKBH3, BARD1, CDKN1A, ERCC4, MGMT, MNAT1, MSH6, NEIL2, RECQL, RFC3, UNG, XPC, XRCC2, XRCC4, XRCC5
